Source: Rummagene, which extracts columns of genes from supplementary tables. Genes are given as human symbols even where the study used another organism, and not in the table's order.

Genes (11): ATM APC BARD1 ALK AXIN1 ATR BAP1 AKT1 BMPR1A BLM AXIN2
Column: 13691_2020_Article_449.nxml--AIP
Caption: in the background. Therefore, germline panel testing using OncoGuide NCC Oncopanel System FC v. **1**  List of 121 genes analyzed using the NCC oncopanel system FC v. 1.0TMEM127TP53TP53BP1TSC1TSC2TSHRVHLWRNWT1XPAXPC

Genes (11): CDC73 BRCA2 CTNNA1 BRIP1 CDKN2A CTNNB1 CDK4 CDKN1B CHEK1 CHEK2 CDH1
Column: 13691_2020_Article_449.nxml--BRCA1

Genes (11): EXT2 EGFR ELAC2 ABRAXAS1 EGLN1 DDB2 ESR1 EPCAM EXT1 ERBB2 DICER1
Column: 13691_2020_Article_449.nxml--CYLD

Genes (11): FANCG FANCF FANCB FANCC FH FANCI FANCD2 FLCN FANCE FANCM FANCL
Column: 13691_2020_Article_449.nxml--FANCA

Genes (11): KRAS GOLGA5 MAX GEN1 KIF1B MET HOXB13 GREM1 MC1R KIT MEN1
Column: 13691_2020_Article_449.nxml--GALNT12

Genes (11): PALB2 NBN MRE11 MSH6 MLH3 NF2 MSH3 MLH1 MUTYH MSH2 NF1
Column: 13691_2020_Article_449.nxml--MITF

Genes (11): PRKAR1A POLE PIK3CA PHOX2B PRSS1 PRKDC POLD1 POLH PTCH1 PPM1D PMS2
Column: 13691_2020_Article_449.nxml--PALLD

Genes (11): RECQL4 RAD51B RAD50 PTEN RAD51C RHBDF2 RB1 RAD51D RET RNF139 RBM15
Column: 13691_2020_Article_449.nxml--PTCH2

Genes (11): SLX4 SMARCE1 SDHC STK11 SDHD SMAD4 TERT SDHB SMARCB1 SDHAF2 SUFU
Column: 13691_2020_Article_449.nxml--SDHA

Genes (11): TMEM127 VHL TP53BP1 XPC TSC1 WRN TP53 TSHR TSC2 XPA WT1
Column: 13691_2020_Article_449.nxml--TGFBR2

Paper: PMC7797406
